Paper: PMC11315984
Source: Rummagene, which extracts columns of genes from supplementary tables. Genes are given as human symbols even where the study used another organism, and not in the table's order.

Column: 44319_2024_180_MOESM3_ESM.xlsx-LA_Collagen_genes-ENSEMBL; 44319_2024_180_MOESM3_ESM.xlsx-LA_Collagen_genes-SYMBOL
Genes (55): ADIPOQ CCBE1 COL10A1 COL11A1 COL11A2 COL12A1 COL13A1 COL14A1 COL15A1 COL16A1 COL17A1 COL18A1 COL19A1 COL1A1 COL1A2 COL20A1 COL21A1 COL22A1 COL23A1 COL24A1 COL25A1 COL26A1 COL27A1 COL28A1 COL2A1 COL3A1 COL4A1 COL4A2 COL4A3 COL4A4 COL4A5 COL4A6 COL5A1 COL5A2 COL5A3 COL6A1 COL6A2 COL6A3 COL6A5 COL6A6 COL7A1 COL8A1 COL8A2 COL9A1 COL9A2 COL9A3 COLGALT1 COLGALT2 COLQ CTHRC1 PCOLCE PCOLCE2 PLOD1 PLOD2 PLOD3
